Paper: PMC7543711
Source: Rummagene, which extracts columns of genes from supplementary tables. Genes are given as human symbols even where the study used another organism, and not in the table's order.

Column: mmc5.xlsx-protein_metabolite_correlations-Unnamed_1
Caption: For this analysis, we integrated all omic measurements acquired by performing cross-ome correlation analysis (**Table S4**)  Table S4. Significant Kendall Correlation Coefficients between Biomolecule Classes, Related to Figure 3
Genes (97): VASP KLKB1 LCN2 AHSG LCP1 HSPA1B PRDX6 CORO1A ILK CORO1C PLEK CAVIN2 TPM4 ENO1 CAPZA1 CALR WDR1 CLIC1 MSN ITGB3 FBLN5 MYL12A DAG1 SPARC PGLYRP2 GP5 HSPA6 ACTG1 ATP5F1B RNASE1 CFL1 SAA2 TUBA1B S100A8 HSP90AA1 VASN PDIA3 SPARCL1 ZYX MMRN1 ALB APOC3 APOD CFP TUBB1 CFD IGFBP2 APOA1 RAB27B GPLD1 SERPINF1 HSPA8 ACTB ACTN1 PFN1 MYL6 APOB AZGP1 GSN PGK1 CAP1 TAGLN2 F13A1 HSPA5 RAP1B YWHAZ APOA2 PPBP YWHAG CRTAC1 LTBP1 RSU1 PNP DEFA3 AMBP TUBB4B ITIH2 P4HB TPM3 RNASE4 PARVB IGFBP6 ALDOA ACTC1 SERPINB1 B2M SERPINA3 CST3 TUBB PDLIM1 HSPB1 LYZ ARHGDIB S100A9 PPIB STOM PTGDS

Column: mmc5.xlsx-protein_transcript_correlations-Unnamed_1
Genes (37): GPLD1 DEFA3 ITIH2 TTR SERPINA5 FETUB ALB CLEC3B GPX3 IGFBP3 FBLN5 IGFALS LRG1 HLA-B ITIH4 CFP TIMP1 KLKB1 HRG APOA2 LCP1 PGLYRP2 SAA2 S100A9 LBP ITIH1 S100A8 AGT AHSG TF SAA1 GSN MRC1 SERPINA3 SFTPB CRTAC1 LGALS3BP
